Paper: PMC13435533
Gene lists read by software from the paper's tables and supplementary files (Rummagene). Names were converted to human gene symbols, whatever the organism studied; row order is not kept.

Column: CAS-9999-0-s001.docx-0-Gene; CAS-117-3039-s001.docx-0-Gene
Genes (8): CDH1, CDX2, GAPDH, LMTK2, MMP9, TWIST1, VIM, ZEB1
